Source: Rummagene, which extracts columns of genes from supplementary tables. Genes are given as human symbols even where the study used another organism, and not in the table's order.

Genes (6): IL10 IL13 IL17A IL2 IL4 IL6
Column: JPR2018-9754060.nxml--Cytokine
Caption: in whole blood culture supernatants of 244 participants were determined in relation to fibrosis (**Table 2**)  Median (interquartile range) cytokine levels (pg/ml) in the nonfibrotic and fibrotic groupsIL-2IL-4IL-6IL-10IL-13IL-17AIFN-γTNF-α

Paper: PMC5828471
